Paper: PMC3113599
Gene lists read by software from the paper's tables and supplementary files (Rummagene). Names were converted to human gene symbols, whatever the organism studied; row order is not kept.

Column: v1.xml-Table_1-Unnamed_0
Genes (16): BDNF, ETV5, FAIM2, FTO, GNPDA2, KCTD15, MAF, MC4R, MTCH2, NCR3, NEGR1, NPC1, PTER, SEC16B, SH2B1, TMEM18

Column: v1.xml-Table_2-Unnamed_0
Genes (15): ADAMTS9, CDC123, CDKAL1, CDKN2A, HHEX, IGF2BP2, JAZF1, KCNJ11, KCNQ1, NOTCH2, PPARG, SLC30A8, TCF7L2, THADA, WFS1
